Paper: PMC9742535
Source: Rummagene, which extracts columns of genes from supplementary tables. Genes are given as human symbols even where the study used another organism, and not in the table's order.

Column: DataSheet3.xls-figure8_worksheet-Figure_8A_Interaction_of_RIOK2_with_other_proteins_from_STRING_database
Caption: Click here for additional data file
Genes (559): AAGAB ACBD3 ACBD6 ACTR10 ACTR6 ADSS2 AFG2B AGGF1 AHCTF1 AHSA1 AK6 ALKBH1 ANAPC10 ANKHD1-EIF4EBP3 ANP32A AP1AR AP3B1 AP3S1 AQR ARCN1 ARF4 ARV1 ASNSD1 ATG10 ATG12 ATOSA ATRIP ATXN3 BCCIP BDP1 BLZF1 BMS1 BNIP1 BOD1 BRAP BRD2 BRD8 BTF3 BUB3 BYSL C11orf58 C6orf62 CACYBP CAMLG CAPRIN1 CBX3 CCAR1 CCDC112 CCDC125 CCDC43 CCNB1 CCNH CCT3 CCT8 CDC23 CDC73 CDK5RAP1 CDK7 CEBPZ CENPH CEP350 CEP63 CETN3 CHD1 CHD8 CHTOP CHURC1 CNOT10 CNOT6 CNOT8 COG2 COIL COMMD10 COMMD3 COPA COPB1 COPB2 COPS2 COPS4 COPS5 CPSF2 CPSF6 CRNKL1 CSNK1A1 CSNK1D CSNK1E CSNK1G3 CSTF2T CTCF CTR9 CUL3 CUL4B CWC22 CWC27 DAP3 DAXX DCP2 DDX1 DDX20 DDX39B DDX42 DDX50 DDX59 DENR DHX15 DHX29 DHX9 DIMT1 DNAJA1 DNAJC2 DNAJC7 DNTTIP2 DTWD1 DYNC1LI1 ECD ECPAS EFCAB11 EIF1AD EIF2B3 EIF3J ELAVL1 ELMOD2 ENSA ENY2 EOLA2 EPRS1 ERCC8 ERH ESCO1 ETF1 EXOSC9 FAF2 FAM114A2 FAM241A FANCM FARSB FAU FKBP3 FKBP4 FRG1 FUNDC1 FUS G3BP1 GAR1 GATA3 GEMIN2 GEMIN5 GEMIN6 GFM2 GGNBP2 GGPS1 GIN1 GLE1 GLMN GNPAT GOLGA5 GPBP1 GRSF1 GSPT1 GTF2B GTF2E1 H3-3A HARS1 HARS2 HAT1 HAUS3 HDAC3 HDAC8 HMGN1 HNRNPA1 HNRNPA2B1 HNRNPA3 HNRNPAB HNRNPC HNRNPD HNRNPH2 HNRNPK HNRNPL HNRNPM HNRNPR HNRNPU HPF1 HSP90AA1 HSPA4 HSPA9 HYLS1 IARS2 IK ILF2 INTS12 INTS7 IPO11 IWS1 KHDRBS1 KIAA0586 KIAA0825 KIAA1143 KIN KLHL12 KNOP1 KPNB1 KRABD5 KRR1 KTN1 LARS1 LAS1L LEO1 LRIF1 LTV1 MACIR MACO1 MAGED2 MAGOHB MATR3 MCTS1 MED7 METTL18 METTL6 MFAP1 MLH1 MNAT1 MORF4L2 MPHOSPH10 MRFAP1L1 MRM2 MRPL17 MRPL22 MRPL30 MRPL39 MRPS18C MRPS27 MRPS7 MSH3 MTA3 MTERF3 MTREX MTX3 NAP1L4 NBN NCOA5 NDUFAF2 NGDN NIPBL NKAP NOB1 NOC3L NOL10 NOL11 NOL7 NOL8 NOP58 NPM1 NRDC NSA2 NUCLEOLIN NUP133 NUP43 NVL ODF2 ODR4 ORC3 OSTC PAGR1 PAIP2 PALB2 PANK3 PARN PBDC1 PCM1 PDCL3 PEX11B PFDN1 PGGT1B PHAX PHF14 PIK3C3 PIK3R3 PLAA PNO1 POC5 POLR3E POLR3K PPID PPIL4 PPP2R5E PPP4R3A PPP6C PRCC PRPF39 PRRC1 PSMA2 PSMA3 PSMA4 PSMC6 PSMD12 PSMD5 PSMD6 PSME4 PSPC1 PTCD2 PTGES3 PTP4A2 PWP1 RABEP1 RABIF RACK1 RAD17 RAD18 RAD50 RAD51C RAMAC RARS1 RBBP5 RBM18 RBM22 RBM27 RBM34 RBM4 RBM45 RBM8A RBMX RDH14 REEP5 RIOK2 RIOX1 RNF40 RPAP2 RPAP3 RPF1 RPF2 RPL10A RPL11 RPL12 RPL13 RPL14 RPL15 RPL18 RPL18A RPL19 RPL21 RPL22 RPL23 RPL23A RPL24 RPL26L1 RPL27A RPL30 RPL31 RPL32 RPL35 RPL37A RPL38 RPL4 RPL5 RPL6 RPL7 RPL7A RPL8 RPL9 RPLP1 RPS10 RPS11 RPS12 RPS13 RPS14 RPS15 RPS15A RPS16 RPS17 RPS18 RPS19 RPS2 RPS20 RPS21 RPS23 RPS24 RPS25 RPS26 RPS27 RPS27A RPS28 RPS29 RPS3 RPS3A RPS4X RPS5 RPS6 RPS7 RPS8 RPS9 RPSA RRM1 RRN3 RRP15 RRP8 RSL1D1 RSL24D1 RSRC2 RTRAF RUFY1 RWDD1 SAAL1 SAP30L SAR1A SARNP SCFD1 SCYL3 SEC31A SEC63 SET SF3B1 SFPQ SH3GLB1 SHQ1 SIRT1 SKIC3 SKIC8 SKP1 SLC30A5 SLC35D4 SLC4A1AP SLF1 SLU7 SMARCA5 SMARCAL1 SMIM15 SMN1 SMU1 SNRNP40 SNRPD3 SNW1 SNX2 SPDL1 SPOPL SRFBP1 SRP19 SRP54 SRP9 SRSF1 SRSF3 SRSF6 SRSF7 SSB SSBP1 STIP1 SUB1 SUCO SUMO1 SUPT16H SYAP1 TAF11 TAF12 TAF7 TAF9 TARDBP TASOR TBCA TBCE TCP1 TFB1M TFB2M THG1L THOC7 THUMPD3 TIMM17A TIMM23 TIMM9 TIPIN TIPRL TMA16 TMEM161B TMEM167A TNPO1 TP53BP1 TPR TPRKB TRA2A TRAPPC13 TRIAP1 TRIP11 TRIP4 TRMT1L TRMT5 TSLIG3B TSNAX TTC1 TTC27 TTC4 TTF1 TXNDC9 UBE2B UBE2D2 UBE2I UBE2K UBE2V2 UBFD1 UBLCP1 UBR5 UBR7 UBTD2 UCHL5 UHMK1 UIMC1 UPRT USP16 USP47 USP7 UTP14A UTP15 UTP3 UTP6 VIRMA VPS45 WAPL WDR36 WDR41 WDR55 WDR75 WDR89 XBP1 XRCC5 XTBD1 YARS2 YIPF5 YME1L1 YTHDC2 YTHDF2 YY1 YY1AP1 ZBTB2 ZBTB41 ZC3H14 ZC3H15 ZC3H7A ZCCHC10 ZCCHC9 ZFP62 ZMAT2 ZNF138 ZNF143 ZNF174 ZNF184 ZNF200 ZNF263 ZNF281 ZNF354A ZNF410 ZNF485 ZNF525 ZNF638 ZNF75A ZNF766 ZNG1A ZNG1B ZNG1E ZRSR2 ZSCAN32 ZUP1 ZW10
